Paper: PMC8720969
Gene lists read by software from the paper's tables and supplementary files (Rummagene). Names were converted to human gene symbols, whatever the organism studied; row order is not kept.

Column: Table2.XLSX-Table_S2-Supplementory_Table_S2_potential_targets_related_to_active_ingredients
Caption: Click here for additional data file
Genes (262): AHR MAPK8 BACE1 PCOLCE FASN CYP1A2 ADRA2C GRIA2 MAPK14 NCOA1 PTGES MT-ND6 ADRA2B LDLR NR1I2 RUNX2 SLC6A2 CA2 DUOX2 PARP1 KDR FASLG F3 PPARA PRKCB PKIA TP63 FABP5 TOP2A RXRA CAV1 NR3C2 BAX IL1A IL6 BIRC5 ATP5F1B NOX5 CYP2C9 CCNB1 SERPINE1 ABCG2 NR3C1 GJA1 RB1 MPO SOD1 NQO1 KLF7 PLAU IFNGR1 PCNA HSP90AA1 IGFBP3 HMOX1 NUF2 FOS CDKN1A IL10RB CTSD CHRM1 NCOA2 PPARG SULT1E1 RELA EGF DCAF5 CHUK MAOA STAT3 AHSA1 CASP8 NR1I3 SLPI BCL2L1 MMP3 MYC PGR EGFR NFATC1 SPP1 PPP3CA MAPK10 AKR1C3 CCL5 CAT POR COL3A1 PON1 GSTM2 PLB1 XIAP NQO2 ADRA1A FSD1 HMGCR ABCC2 FOSL2 CDK4 ADRA1B SOAT1 IL2 THBD AKR1B1 ACHE MMP1 SREBF1 CDK2 PLAT SLC6A3 CYP1A1 GSTP1 CHRM3 MAPK1 IRF1 CASP7 CHRM2 F2R CYCS HSPA5 GSTA1 MDM2 CES1 ERBB3 RHO C1QB MAP2 RXRB EIF6 E2F2 GABRA1 CCL2 CRP CD40LG BAD ADH1B CDKN3 ADRA2A MAPK3 PRKCA ESR2 APOB PLA2G4A ACP3 HK2 PRSS1 ADRB2 GSR TOP1 HAS2 NFE2L2 NCF1 IGF2 NFKBIA HSF1 HSD3B2 NOS2 LYZL1 APP ODC1 HTR3A MMP2 AKR1C1 ADCY2 GSK3B HSPB1 EGLN1 IKBKB ADH1C MTTP NOS3 BCL2 ACACA PTGER3 GOT1 PYGM CCND1 HIF1A SOAT2 VEGFA MGAM DIO1 PPARD CYP1B1 CCNA2 SCN5A MET CALM1 MTOR GSTM1 OPRD1 E2F1 GSTA2 NPEPPS ELK1 CDK1 CHEK1 CHEK2 HRH1 AKT1 CXCL2 PTGS2 CYP3A4 SLC2A4 RUNX1T1 MMP9 JUN INSRR APOD CXCL10 TEP1 CHRM5 ABAT HSD3B1 CYP19A1 SELE OPRM1 IL4 DRD1 STAT1 TNFSF15 ERBB2 CDK7 MCL1 ALOX12 PDE10A ABCC1 ALOX5 ADRA1D LTA4H OLR1 PTGS1 RAF1 CTRB1 DPP4 UGT1A1 FOSL1 AR KCNH2 CASP9 PRKCD CLDN4 TYR CHRNA2 IL1B ESR1 TDRD7 VCAM1 SLC6A4 RASA1 CHRM4 BBC3 ADRB1 PSMD3 MAOB CASP3 RASSF1 COL1A1 CXCL11 F7 CACNA2D1 ICAM1

Column: Table4.XLSX-Table_S4-Supplementory_Table_S4_Common_targets_related_to_active_ingredients
Caption: Click here for additional data file
Genes (46): PCNA STAT1 AHR ABAT MAPK1 GSTP1 CYCS MGAM NCF1 BAX IFNGR1 MPO CCNA2 RXRA CDK1 HSPB1 CCNB1 RAF1 EGLN1 SOD1 CASP8 ACP3 MMP9 PRKCB JUN ALOX12 NCOA1 KLF7 CDK4 PTGS2 HSPA5 STAT3 HSP90AA1 ALOX5 THBD TOP2A IL10RB FABP5 CCL5 PLA2G4A CYP1B1 IRF1 CDKN3 NR3C1 PRKCD F3

Column: Table6.XLSX-Table_S6-Supplementary_Table_S6_The_cluster_of_PPI_network
Caption: Click here for additional data file
Genes (96): YWHAE H3C4 FUS STAT3 HSPA5 MAPK1 HSPA9 RPA2 AKT1 SNW1 CDC37 CUL5 CUL1 VHL PRKDC TRAF6 H3C11 TP53 ACTB HDAC2 HSPA1B RPA3 CDK1 SRC RPS27A RB1 U2AF2 H3C8 MYC SMURF1 COPS5 HSP90AA1 BRCA1 H3C3 SMAD3 CREBBP CTNNB1 EEF1A1 CUL3 YWHAB CUL7 HSP90AB1 RNF2 MCM2 GRB2 ITGA4 CUL2 CDC5L RPA1 H3C10 FN1 NTRK1 EP300 HDAC1 ESR1 YWHAQ HSPA4 HUWE1 H3C6 H3C7 FBXO6 H3C1 AR EWSR1 SIRT7 VCAM1 EED RELA H3C2 YWHAG EGFR MDM2 CAND1 HSPA1A HDAC5 CDK2 IKBKG HSPA8 PARP1 OBSL1 APP JUN UBC HNRNPA1 H3C12 UBE2I NPM1 CCDC8 TUBB HNRNPU YWHAZ PRKN VCP XPO1 PCNA HSPB1

Column: fcell-09-796757.nxml--Hub_genes
Caption: the binding of the receptors and ligands is good or not. As shown in **Table 2**  Molecular docking results between the active ingredients of SQSBD and hub targetsSTAT3MAPK1JUNCDK1HSPB1PCNA
Genes (6): STAT3 PCNA CDK1 HSPB1 MAPK1 JUN

Column: Table3.XLSX-Table_S3-Supplementory_Table_S3_Differentially_Expressed_Genes_in_GSE37307
Caption: Click here for additional data file
Genes (1470): TIAM1 MEGF9 IGF2R ABAT PMM1 TM7SF3 AKR7A2 CD24 IL1R2 SINHCAF IFT57 JAK1 EVL G0S2 INTS13 SYNE1 KLRD1 TNFSF10 SNN LAPTM4B IQGAP1 GPR65 APMAP ESRRB TRANK1 ZNF652 UBAP2 EGFL7 KDM1A TOMM20 SSX2B ZBTB43 TWSG1 SRPRB KDELR1 CTSG NDUFA13 LIMD2 SLCO3A1 TMEM184B PTGDR2 ASGR2 ST6GAL1 CYRIA MTHFD1 AOC2 ATP6V1H DUT CD1D DYNC2LI1 PFDN2 SPINK2 ARHGAP22 DYSF MAP3K7CL NCAPG INHBB FUT4 LMBRD1 IRF2 HELLS IFIT3 GBP2 NOTCH2 ZNF267 APBB1IP IFNGR2 ORC6 FMNL1 GRK5 FCGR2B GSTP1 ZNF324 CLEC11A ZHX2 LSM5 NCF1 SV2A SLC25A37 MRPL33 ATP5MC3 PLAC8 NUCB2 CHMP2A LY96 CFAP20 RCN2 ATF3 KIF21B KIAA0232 TMEM38B MCM3 VNN2 JUN NUP54 ZNF467 LBH CSTPP1 BIK LBR CHST15 HSPA1L HLA-G DEPTOR ALPK1 GNAI2 KAT6A PCCB LRP10 STEAP4 UBE2B PPCDC NIT2 NUP214 AHR CACNA2D3 VRK1 CRISPLD2 DENND5A ABCA7 RBL2 GTPBP4 PPP4R1 TREML2 UNG PAX5 FBXW7 CREG1 IL13RA1 MGAM MRPS15 RTRAF PTDSS1 CD3D IL10RB SEMA4D S100P RAN SPARC NSD2 SUSD6 ATXN1 H2BC9 IRF7 TECR EHBP1L1 PILRA JAK2 TUBB1 XBP1 NDUFB11 EGR1 RAB31 ISYNA1 LILRB2 VPS37C TSPYL4 PLIN2 RASGRP1 RERE TUBG1 TSPAN14 CCL5 NELL2 ILF2 TMCC1 LRFN4 YTHDF2 PBX3 RESF1 COTL1 ST3GAL1 CBX7 HLA-DQA1 SLC2A5 LYL1 HSP90AB1 NDEL1 LRP8 PDIA6 SNAP23 MRPL42 GLO1 GMCL1 PLA2G4A SLC31A2 CCNB1IP1 CALCB THEMIS2 GNG11 NBEAL2 HSDL2 CHST7 SDCBP SMPD3 TCEAL4 EPB41L3 ADAR ALDH1A1 MARCKS TRIM33 CXCR4 SERINC1 TUBB3 BTF3 PRKAR1A CERS6 ARL6IP1 NPR3 STAT1 CD55 LIN37 GZMK LMNA TPGS2 HYAL3 UBA2 FLT3LG CKS2 HPRT1 ZNF22 HMGN1 NINJ2 PSTPIP1 TENT5A IFIH1 PDE4B H2BC3 BID ARPC5 KDM6B MGMT ARAP3 PPBP ENDOG SLC12A9 SET MRPL9 ACAT1 F2RL1 FBL CTSS EIF4EBP1 KIR2DS4 OSTF1 PTGS2 ACSL1 NCOA1 MYO5C DAD1 CEMIP2 DRG1 TREM1 MME SNRPE RARA TMED3 TRAFD1 KIF13A LIMK2 PLK2 STAT3 KAT2A ERCC1 IL6R ALOX12 TNFAIP2 DTWD1 RNF13 MYL6B P2RY14 KCTD3 IMPDH2 SFPQ IL17RA IFITM3 ITGAL DPYD HMGN3 TTF2 TYMS MYD88 BAALC SAMD9 IRF1 MAFF PRPS2 MPHOSPH8 GAMT RNF111 CD58 ARHGEF40 TCL1A COX5A EAF2 NDE1 AOC3 BAX UBE2E1 WDFY3 SAC3D1 IL32 LST1 WNT10B CALR CASP1 FCAR TRAPPC2L PI3 ABCE1 ZSWIM8 SYNCRIP EGLN1 OSM NRAS FFAR2 CD151 POLD2 ZPR1 SERPINB9 GUCY1A1 IQSEC3 RIPOR2 ITPA FBXL5 GATD3 WDR43 ZFP36L1 LPCAT1 BAG4 LITAF ACAP2 TMEM204 PIGP AHDC1 ECE1 MFHAS1 CDKN1B CD4 NRXN2 RUNX3 BRIX1 SMPDL3A IQSEC1 SPIN1 PRIM1 IVNS1ABP RNF141 FADS2 SECTM1 TBC1D9 APPL2 COPS2 NDUFB7 SIL1 GNAI1 RUBCNL PGLYRP1 CDA MYCN CD14 CSF3R GP9 MACROH2A2 PUF60 GIMAP4 NBAS BANP BTN2A1 NDUFS4 HMGB3 PLAUR SEC14L1 PRR7 KIF14 ENTPD1 SYPL1 MTMR3 RRN3 LRPPRC RPL29 CSF1R TIPIN KANK1 NREP MSRB1 EEF2KMT TCIRG1 CYCS CD46 EHD1 NUCKS1 DPP8 DLGAP5 ICAM3 IL2RB SIRPA GPX7 MRPS16 CSF2RB IL1RN LHCGR GPSM3 SMCO4 ARRB2 CXCL1 AZU1 CANT1 SOCS2 RASGRP3 BCAP29 RAP1GAP2 VIP B3GALNT1 CPD VAT1 TMEM127 PLXNC1 EMP1 STK38 CLEC2B CD34 MAP2K4 CEBPB DNM1 PAICS ADA COX6C NDUFA7 CYTH4 AK6 CKS1B F5 TFRC OSTM1 CCT7 BICRAL WARS1 TGFBR2 PKD2 NUDT1 MRPS18B RSL24D1 HINT1 MSL1 LRP1 DDAH2 HSP90AA1 ANP32B PNRC1 IGLL1 CCR7 RPL39L GRAP2 GATA2 GRHPR PEX26 CEACAM3 GTF2A2 CDH9 ALG8 ODR4 PTGES3 TNFRSF1B TNFSF14 TYROBP BTG3 SNRK POLR1D LCP2 GNA15 COPS4 PLEKHA1 PHC2 GZMH MAST3 UBE2C FDXR PIK3CD HOXA5 HNRNPAB RBM47 GTF3A PPP1R12B VCAN RPN2 MXD1 KLRF1 NCK2 CIRSR CLNS1A UBXN2B HOXA10 ITPK1 IFIT2 ARHGAP26 RBBP7 COXFA4 IL16 PXN SMC2 EVI2A TCEAL1 BTN3A3 SLC2A6 TYMP FAM8A1 SIGLEC5 TMX2 PARK7 GNL2 SMC4 TFDP2 MPDU1 ATP5MC1 APOL3 CUTA MAP3K1 AHCY DNM1L TFB2M PFKP LRRC17 IDH2 PLEKHA5 OGFRL1 COL4A5 ACTN1 KIT CYP1B1 S100A6 ACP3 RBMS1 RUFY2 XPO6 SERPINA1 CD247 RACGAP1 PPA1 RASSF2 APOL1 ASAP1 PPIB SLC43A1 ADGRE3 RGS19 CD7 QDPR MYB CCR2 ZNF593 SQOR SNRPF WASF1 CD93 MX1 HK3 PXMP2 SSBP2 PRM1 TPX2 H2AC17 PRC1 APEX1 KCTD12 KIR2DL1 CLN8 SH3BP5 TNS3 PICALM S1PR4 RAPGEF6 TK1 ATM BST1 CNIH1 BCL2A1 MARK2 FEN1 SLC75A1 PTAFR CTBS CYC1 BTN3A2 TUFM HSPH1 HAL PRDX4 CCT4 VANGL1 PTBP2 SLC39A8 VPS9D1 MANSC1 BAZ1A FGR PTPRN2 MEIS1 C1QBP SERPINI2 NDUFV1 LRIG1 TTLL1 LPGAT1 CDK4 RRM2 HPSE NOTCH1 PIM2 TCEAL2 SLC2A3 UBASH3A METAP2 PARP12 FKBP2 CD2 DDX1 ALOX5AP IFRD1 TFPI RTN1 NT5E EXTL2 HCFC1R1 HACD1 BMX CYP4F3 ARAP1 LSM2 CDK5R1 BAIAP2L2 CYBB FOLR3 CDK1 KIAA0040 BTN3A1 H1-4 DPEP2 MMRN1 SLC11A1 PTDSS2 HMGA1 ELOVL5 GAR1 BTNL8 TRIAP1 FGL2 FCGR2C RNASE2 NUBP2 RPL14 RXRA AURKB PFAS MRPL57 SERBP1 NPM1 HEG1 KIR2DL2 STK17A OSER1 GMNN MMP25 MAP4K3 OAZ2 TUT7 ALOX5 DTL FCGR2A LAGE3 RIN2 ST8SIA4 MYO1F EIF3L RGS2 SLC17A9 ISG15 NONO CKAP4 NCOR2 ATP5F1C CCNA2 PADI4 ZNF516 THBD HOXB2 HACD3 CDKN3 TLR5 LYST SIRPG PRKCH BASP1 CSGALNACT1 TANK DBI CRIP1 TIMM9 MAK DPM3 TPSB2 NAB2 IFT74 SLC7A2 GABARAPL1 GUSB MDH2 PATJ GZMA FKBP3 PGGHG LYN TNFAIP6 ADSL CDK2AP1 NECAB2 CYRIB CAVIN2 GBP1 BLVRA TUBB6 ZZEF1 CSAD ZNF254 CKAP5 FOSB LILRB1 C17orf75 NADK ARID3A PRF1 ACOX1 TBCA CLC SSR4 FPR2 TARS1 ANKRD28 GATA3 VAMP2 PPRC1 TLR7 MRPL15 DRAP1 FCGRT TMEM158 MCTS1 DENR LYRM4 CFLAR HIVEP2 SBNO2 RFC4 MPG NKX2-5 LDHA CENPU GPI NRGN SEH1L IRS2 NOD2 STAT6 MAP3K3 H2BC21 ST13 CD48 POLE3 HSPB1 SULT4A1 IER3 PLEKHO2 LCN2 SLC7A5 NAGK TLR2 PRMT7 COA4 CRISP3 CPT1A SLC22A4 MAPKBP1 LGALS3BP KDM4B CCDC6 PF4 PTX3 SNRPD2 DDX39A NUDT6 CCR3 DHX34 DCTPP1 EEIG1 ZNF143 TIMM13 PHF11 CDC20 SRPK2 MAP4K4 UBR2 ABCC4 NIBAN1 RUVBL2 CD22 TLE3 IFT140 PTPN12 BSG CEBPD NRBF2 CST7 STAR CCNG1 SPOCK2 ATIC PVRIG PPP2R5A PF4V1 EIF3I TBX21 ANKRD36 ATP1B1 HSPA5 NHP2 CCNG2 RPL22 ZAP70 IDS TNFRSF1A MRPS2 IL7 LTB TARBP1 RGL2 MEST PIAS1 SAT1 TCEA1 FCMR MKNK2 UBXN8 DNMT3B IL18 CAD TDP2 IFI44L HECA DNAJB9 PRDX1 HBP1 TOP2A BAHCC1 SMCHD1 NUP155 SLC16A6 NLRP1 IL7R HTATSF1 GZMM UNC119 CDT1 MRPS33 LPIN2 IGFBP7 TXNIP ORM1 ZNF217 CNN2 WDR18 TMEM147 GCA DAPK2 RRAGB UFC1 CEP63 SETD1B MAML1 WWC3 NME1 CYB5R4 LILRA1 MGST3 NACC2 FKBP4 KRT18 EVI2B CCR1 PCNA CENPM PPAT ATP8B4 TAP1 RPS27L TLR1 IL18RAP FSCN1 ABHD5 TCEAL9 HOXB6 BACH1 TM6SF1 LCK ADIPOR1 WEE1 STX3 CD79A RSAD2 MAPK6 MCM4 CRLF3 ZNF207 DOCK9 PDLIM1 YARS1 IFITM1 PARP8 UBN1 GATA4 PELI2 SEC31A MTHFD2 LSP1 CDK9 TECPR2 SOD1 PRMT1 SGK1 KIF11 CYFIP2 UCHL3 IMPDH1 NINJ1 RPL10L CCDC69 FYB1 CPSF6 GRK1 NPL CITED2 PLCL2 FCGR3B KLRB1 FRAT2 TNNI2 H1-10 PPFIBP2 ESD WLS EOGT CA4 COL9A3 IL10RA KLHL21 MRPS17 PHB1 NAIP MX2 BMAL1 AVEN NET1 PRDX6 MPO MCM6 CCNJL EEF2 AMPD2 MGST2 NCF2 TRAT1 CHCHD3 BTBD3 TXNL1 MANF FXR1 GMIP FAIM ADGRG3 STX11 BZW2 KIR3DL3 HLA-DMB ZBP1 EIF3G HCK ANGPT1 FAM216A PTH2R KIAA0319L FOXO3 CAMK1D IGFBP2 PGAP4 MLC1 FANCL MCM2 KCNQ1 SYNE2 UTP11 EMID1 TLR4 LGALS1 NBR1 TPSAB1 CCR6 FRY SOX4 CYP4F2 STMN1 MRPL11 CLEC7A SLC18A2 CAMK2G CDC42EP3 NEK7 KLHL2 BEX4 MACROH2A1 SLC25A44 SLC7A7 LOC728392 LMNB2 EIF3B CFP GNG10 EFHD2 IGF2BP2 MBOAT7 SPRY2 SVIL GK3 JPT1 TRA2B RAD51AP1 S100A11 MCM7 EFNA3 CYTL1 PELI1 DENND3 BUB1B DNMT3A POLE2 FMR1 PCLAF PRKCD KIF20A CXCL3 MINPP1 RAB13 POGLUT2 FZD6 SETX SCML1 HOXA7 TRAPPC14 LEF1 KMT2B PACC1 GPR171 ABL1 TUBB4B CAPRIN1 RPL36 DNMT1 PLCXD1 RANBP1 ARHGAP45 P4HB LRRC59 PDIA3 GFI1 PID1 SUMO3 ARFIP1 YBX1 CD8A GSAP NFU1 CTSH MRPS27 RUVBL1 B4GALT5 AQP9 CHI3L1 OSBPL11 IFITM2 ZBTB18 NRIP1 MPPE1 ITM2C GNLY PRIM2 OSBPL8 CSF2RA SNRPD3 FAS AKTIP PTEN TOPORS MICALL2 CAB39 NFE2 GRAMD1C CAMP ZDHHC18 TGFBI VAMP8 CCL4 SIM2 TMEM140 ZNF804A NCF4 AREL1 MS4A1 QPRT DUSP10 SIGLEC7 CD300A ITGAM PTTG1 ARHGAP25 GMPS CLEC1B SMYD3 MORF4L2 FLT3 KAT2B ATOSB ACADM TUBA4A TMEM135 CCPG1 IPO5 PNP SPI1 SIT1 NDUFV2 MYBL1 C5AR1 ST3GAL2 PPA2 IARS1 TMEM14A TRADD PSMB9 ZWINT RNASET2 CD163 BIRC3 STK10 APOBR P2RY13 CDC45 ADM ARL4A MRPL19 CASP4 SCO2 LDHB CYTH1 ADGRA2 TGFBR3 ATRAID MDH1 GMDS ARG1 SIGLEC9 BAZ2B BTBD2 IGSF6 RPL8 REEP5 POU5F1B KRT23 PPP1R3D F3 LIN7A ECHS1 MYBBP1A IFIT1 SYNJ1 H2AC6 HSPD1 ICAM4 MMD ATP5PF GANAB OAS1 MARF1 SPATA7 COMMD3 NUSAP1 SP110 SLIRP ATG2A NME4 KLF7 PLEKHG3 YWHAQ PSMD14 CD38 HBB COMT LILRA2 SNRPB2 UBE2D1 ALPL ASGR1 ERGIC2 MPHOSPH9 H2BC17 ATP6V1B2 MRPL12 VOPP1 ADAM8 LILRA3 MAPK1 AGPAT5 NUP50 IFNGR1 RALB SELL BEST1 TBL1X PLAAT4 S100A9 SENP7 NABP1 SLC6A6 RPS6KA5 ITGA9 CLEC4A SQLE FPR1 ITGAX DHX58 ADGRA3 PSAP ZBTB10 CDC25A EIF5A PAK1 UBE2S ACYP1 ATP5MC2 COCH NR3C1 PSPH ERLIN1 ST6GALNAC2 ZNF428 IL4R LPAR6 OTUD7B ZNF446 SLC1A5 NDUFS6 CXCR1 HADH IFT22 ARHGEF11 DDOST TNFRSF10C ASPM DCTD RGCC PTPRC TUBB RGS14 FAH CDKN2D CCNB1 WIPF1 COQ4 TRIM28 RAF1 GPX1 CR1 FABP5 RIGI CPVL ABCA8 ARL4C RAB27A CYBC1 KDM7A STOML2 IL3RA FOXO1 SLC39A2 CPPED1 SELPLG CD99 ABHD17B IRF9 SETMAR PSMC3 GK ATAD2 OLA1 AK2 PROM1 ECH1 BANF1 TEX30 PTPRE GLRX MNDA ELAVL1 IRAG2 SORL1 PLPPR3 MBP CMTM6 UROD TZMP1 SEMA4A APOL2 CD53 LTF ENO1 MCM5 DGCR2 IHH PLA2G15 MAGOHB CDKN1C ZWILCH REPS2 WT1 FYN TOX ABHD3 ID1 TFEB NDC1 LSM7 CASP8 MICAL2 HSPBAP1 TLN1 ANKRD36B AOAH KIAA0513 MYLK GZMB FRAT1 KCNJ15 BCL6 SIPA1L1 CEACAM8 COL18A1 CLIP2 FARSA P2RY10 RAB11FIP1 HMBS AGBL5 DHCR24 CCT2 GOLGA8N CENPF RHBDF2 TYK2 VCPKMT OLFM4 S100A12 RPS6KA1 CKLF HSPA6 MFAP4 AGTPBP1 YEATS4 QPCT DYNC1LI1 HSPE1 FLOT1 LILRA6 CTPS1 MVP ALDH2 CRK YBX3 NAA15 IL18R1 TSEN34 PLAAT3 IGF1R SELENOP MTMR11 TLR8 SLC15A3 AGO4 NEDD9 KCNJ2 ABLIM3 USP10 CCNA1 ISG20 ANPEP MMP9 MOSPD2 MAGED1 VCL PECAM1 MIF SKAP2 XPOT KLF3 ANXA3 RPS5 LRP12 MCCC1 VDAC2 PAK1IP1 LGI2 ITM2B CXCR2 PSMG1 SLC25A5 PRKCB CASP5 STK32B DHRS7 EIF3E EZH2 SCCPDH LAIR1 S100A8 BTG2 PADI2 ALG5 NUCLEOLIN ZFYVE16 DEFA4 MAP3K2 BIN3 SLA ADGRE2 HCAR3 IDI1 HLA-E PARPBP NAMPT SNRPA WIPI1 CX3CR1 CORO1A PEBP1 PLBD1 ULK1 LPAR2 NDUFA8 FCN1 TSPAN3 YWHAE PDK4 SNX10 OSBPL2 CCT6A NEUROG1 ZNF106 TIE1 CYTIP LILRB3 MRPL3 NARS2 DNAJC15 RCBTB2
